Paper: PMC7354282
Source: Rummagene, which extracts columns of genes from supplementary tables. Genes are given as human symbols even where the study used another organism, and not in the table's order.

Column: dmso-13-2409.nxml--Name
Caption: that affect the expression of some genes of the data set as shown in **Table 9**  Top Five Upstream Kinase Factors Affecting the Expression of the Genes of the Data Set of the Present Study with their p-values, Z-Score, Target Molecule and Numbers of Mechanistic Works. (Based on Core Analysis in Ingenuity Pathway Analysis [IPA])ATMJAK2JAK1MTORAKT1
Genes (5): CEBPA CEBPB HIF1A STAT1 STAT3

Column: dmso-13-2409.nxml--Upstream_Regulator
Genes (5): AKT1 ATM JAK1 JAK2 MTOR
